Gene lists read by software from the paper's tables and supplementary files (Rummagene). Names were converted to human gene symbols, whatever the organism studied; row order is not kept.

Genes (13): MEGF10 COL6A3 FKBP3 DGAT2 DLEU7 VWC2 THSD4 IRX1 FSTL4 ZWINT XPNPEP1 XIRP2 ASPM
Column: 41598_2019_Article_57389.nxml--Candidate_genes
Caption: homozygosity (XP-EHH) tests24,25, to analyse 48,896 pan-genomic SNPs genotyped in elite Thoroughbreds (n = **1**)  Selected genomic regions in Thoroughbreds containing ≥ 5 SNPs among the top 1% (480) SNPs ranked by the composite selection signal (CSS) valueZWINTDLEU7THSD4VWC2ASPMXIRP2XPNPEP1FKBP25IRX1COL6A3FSTL4MEGF10DGAT2eca-mir-147b

Paper: PMC6965197
